Paper: PMC11954944
Gene lists read by software from the paper's tables and supplementary files (Rummagene). Names were converted to human gene symbols, whatever the organism studied; row order is not kept.

Column: 42003_2025_7952_MOESM4_ESM.xls-Fig_7_Genes-Gene
Genes (11): ALX4, GLI3, HOXA9, HOXD10, HOXD9, PANX3, PBX1, PBX2, PBX3, PTCH1, PTCH2
